Gene lists read by software from the paper's tables and supplementary files (Rummagene). Names were converted to human gene symbols, whatever the organism studied; row order is not kept.

Genes (186): NBPF9 ZDHHC22 NXF1 GGA2 VMA22 HSPA12A TDRD6 CAMTA1 INSR HNRNPU CCDC40 UBQLN2 KIF2A DUSP1 NBPF14 NBPF12 RERGL SLITRK5 TBC1D2B MPL SPPL2A CAP1 TFEC LRRC66 YIF1B OSR2 PGR PHF24 HSD3B2 IPO8 BDH1 RAB43 CFLAR WBP2NL ABCB5 CNGA3 EZR RUNX1 SLC6A6 TBX3 NBPF8 ZEB1 GNB1 ENPP6 TPM3 KLHL28 NBPF11 MSL2 VAV3 FSTL4 F13A1 NOSTRIN AIDA ARL4C CDH11 LAMC1 PATE3 HOATZ SPCS2 DENND4C IGF2BP2 PCDHB16 RERE PATL1 CD247 DIPK2B TEX30 ASAP1 CCDC66 GAPT PIKFYVE PRXL2B MRPS6 ASAP3 BSN USF3 SDCBP SMYD5 GBP6 PRDM5 ZKSCAN8 CCR5 EGLN3 ARL2 OPA1 FOXP3 HNRNPL TENM4 ZNF785 BAG6 AKR1E2 IL6ST CNTN1 ANKRD11 CHMP1B NCBP2 ANKRD10 LRRC8B SNX19 NDUFC2-KCTD14 ARG2 NRSN1 E2F5 ZFYVE1 COX10 PLP1 ACVR1 TUSC2 PMF1 RORC RAPGEF6 PPP1R12B HSD3B1 NBPF1 ZNF488 LANCL2 GOLPH3L ITPKB CLOCK CDC16 GABRG1 EDEM3 AAK1 ZNF592 ZNF608 EHD2 GABRB2 BATF3 SPRY1 DCAF8 GALNT13 RGS7 TNIK PLEKHM3 PPP1R1A SLC16A14 GPX2 APBB2 LDLRAD1 DPF2 LHX1 C8orf48 HCCS GALNT6 PFKFB2 FN3KRP TLK2 PDE3B MAP2K1 SAMD12 RSPO2 RPP14 ZNF14 NEUROD4 ARK2C SEMA6A PBLD STPG1 RAB7A KANSL1 SP100 ANGPTL2 HSPA4L SNX3 PIK3R1 PKDREJ HNRNPA3 OXLD1 OSBPL8 EXOC6B ERC2 KATNBL1 ZNF207 NUDT9 CADM2 NTRK2 DDX46 NCCRP1 DOK6 PRKD3 TSR1 BACH2 IRAG1 JPH2 HECW2 ZNF440
Column: media-9.xlsx-GENE_all-Unnamed_129
Caption: the total 64 miRNAs identified, 50 had targets commonly predicted by all three software (**Supplementary Table 7**)

Genes (412): TP53INP1 SLC12A7 ZNF704 DISC1 ASPA TSR1 GCNT4 NANOG TMF1 ATF6 FKBP4 CPLX4 DPY19L1 SGK2 SP8 TRAPPC3 VGLL2 FANCM UGT2A3 LRRC8C RYBP CNOT2 ERC2 KAT7 MAPK1 GRM5 ZNF71 SETD7 JPT2 CMPK1 TG ISY1 C14orf132 RPA1 ACOT11 MBP NOTCH4 ATP7B YPEL5 SRGAP1 NYAP2 MON2 MLYCD GRIK5 POLR3A SLC5A5 RNF169 CCDC93 SSU72 MEAK7 ZNF333 CRH FAM110B SLC22A2 EIF4G1 TM7SF3 F2RL3 TNFSF14 SPTLC2 NDUFB4 SMARCA2 PCDHAC1 ACER3 PPP2R5C PIAS3 ATP6V0A1 PCDHA13 TRAM2 ASPH TIMM29 LAIR1 STUM MPP2 SULT1A3 VANGL2 CAMK4 NKTR BRIX1 SLC22A6 NAA40 ASAH1 P2RY10 TCEANC2 RAB11A ZNF875 NOD2 C22orf39 SLC38A4 SMAD2 SLC25A46 PPP3CA CCDC40 KIF4A DNAJC6 NDUFA10 MAGOHB RAB31 CD28 MSH6 TSPAN14 SLC67A2 CFAP68 B4GALT6 LEFTY1 HSF4 BCL11A LSAMP LARP4B NLGN4Y TPM3 CA5B CUL1 TRIM7 SLX9 MAGEA8 CHURC1 SIDT1 TRAK1 DDB1 ATG16L2 SLC7A14 EPHA10 BEND7 RNF157 PSG6 TCEA1 CD274 ZNF525 HIPK2 HCFC2 SMLR1 AASS PROM2 ONECUT2 DICER1 DTWD1 KANSL1 PSD2 MRAP2 GAREM1 CELF6 ACACB SCN8A GFAP RRM2 ELF1 ATOSA PRELID1 DCUN1D5 CUL3 OTUD3 EIF2B2 COL5A3 SHISA5 PDCD6 RAD54B SEMA4F CYB5A MLXIP PLAC8 EIF3B TRIP11 KLHDC4 PFAS NEK11 SF1 KLHL14 ELAVL2 TRAF6 ZNF774 VWC2 ARHGEF37 PACRG PALM2AKAP2 TTF2 HRH4 HILPDA SMPD4 OTUD1 GPRC5B DUOX1 ROPN1B XPO1 EXOC6B SULT1A4 STK31 ZFP91 CAPRIN1 SYT7 SMC1A SMG1 HAPLN4 ZBTB7C ZNF486 OSBPL11 TSPAN12 KIF1B PGAM5 CUZD1 LOC102723475 CCDC30 BROX SIMC1 TOP3A ACSS1 FBXL5 SOX6 JADE1 KIF4B SH3PXD2A GATC AFF1 HARS2 MXRA7 CKMT1B RNASE1 CHDH NTRK2 MICB SMC2 FCF1 AP1G1 TMEM170A IFT122 HSPA12B HELLS KCNV1 FZD5 OCRL STMN3 WNT5B MROH7 TADA2A BCAS4 NECAP1 PIK3C2B VASH2 SLC2A1 RSPO2 PXN RBM41 ZNF765 CHST12 RALB AFAP1L2 SELENOI ABCA5 PRSS23 S100A7A AP3S2 HOMER1 ZRANB3 CFAP410 LMBR1 SNIP1 COA1 VPS41 TCOF1 OR5A1 ERMP1 PPAN ACP2 CSNK2A1 EXT1 TRIT1 NUDT5 DDX46 CLEC2D SPTBN4 EGLN1 SFXN5 LRP4 IFT38 APLF RHOBTB3 NIT1 IL20 TMEM8B ST8SIA5 PRDM11 PEX13 CLIC6 FER TPP2 SHE NUCB1 CFLAR LCOR CHST6 MAPK14 SLITRK5 TPGS2 TTLL3 NTPCR GUCA1B KCNE1 RAB21 ZMYM2 ENTPD5 FHIP1A ZNF475 LMLN LCORL CPSF2 DNAJC5 GABRQ STAM2 WDR13 ATG12 PNPO RASA4 HYDIN RECQL5 SYTL2 CYP20A1 NRXN1 PHGDH MARS2 LDB2 ENPP7 NPTX1 NSL1 TF MTARC1 NUDT2 EPN2 RIMS3 FGF13 PTPRG ZNF514 HAPSTR1 PRPSAP2 ZFP30 SYNPO2 HDDC3 KIZ PCDH1 RCC2 SLC50A1 ZSCAN30 SUMF1 TREML4 OPRD1 ASB8 DPCD ROPN1 PIGS GRN FSBP ANKRD34C PCDHA12 LPP NGFR ZDHHC3 ADAMTS5 PTCH1 PCDHAC2 CHPT1 GMEB2 ADPRS SYBU AP4S1 C5orf24 NKD1 IL17RD GRB2 PRP4K TMC3 NAA15 PMF1 HOMER2 CISD2 LENG8 LRRC3 HSBP1 MYO1C CDYL2 CMTM7 NCAM1 COL20A1 LEP RPS6KA1 RNF215 PTPRT IGSF11 STK38L APBA1 XPO4 ARIH1 CHRM5 BLACAT1 HEPACAM CDK10 TCAIM PLAUR STMN4 RNF130 TCP11L2 ZBTB16 ZNF280B FBXO17 SNW1 RCAN1 EIF2B3 ZNF678 EPB41L5 ATP6AP1 WAC CEP164 HGH1 CCDC157 STOML1
Column: media-9.xlsx-GENE_all-Ov_miRNA_EV_44
Caption: the total 64 miRNAs identified, 50 had targets commonly predicted by all three software (**Supplementary Table 7**)

Genes (726): MAS1 C11orf87 PRMT6 BEND7 PCDHAC2 ERLIN1 ZBTB44 AP1AR HYDIN CSNK2A2 KMT2C CHD9 SACK1F FABP2 BCL2L11 RNF150 WDFY1 FAM43A RSF1 MFHAS1 STXBP6 XYLB PTPRK PALD1 HS6ST3 KDM1B RASEF SNAP91 ZNF624 ZNF704 ELF4 UBE2G1 PSME4 RAD54L2 CUL3 PTPN4 AGPAT4 DHX36 NR3C1 PCDHA1 RACGAP1 PCDHA2 AIF1L ANKRD66 NDNF SCOC ZBTB18 HNRNPA1 NR2C2 NRCAM FER TRAK2 IER5 LEMD3 SFMBT1 MEIS1 PAQR3 TCF7L2 KLHL5 ZNF544 MRPS35 ZKSCAN3 AKIRIN2 PTEN PCDHA8 PWWP3B TPST2 PRIMPOL CNPY1 VIP NHLH2 TVP23C CDYL2 ARL6 SRSF8 NLK AUTS2 CAPN13 TEKT3 WDR47 NSF ARIH1 KCNC2 ARID2 LYPD6 KLHL2 GIMAP8 CALCR GLYR1 FKBP1B MMP16 PDS5B ZNF19 HSPA2 RMDN1 YPEL5 STXBP5L GNGT1 SLC8A1 NSD1 CYB5A FAM219A HAT1 KNOP1 PRKAA2 ERC2 SLC38A4 HOMER1 TRMT10A ASPA SCAI METTL15 KCNQ5 TMEM168 TMF1 KIF4B WEE1 BTBD10 SPRYD7 CSNK1A1 BOD1L1 MLEC LRATD2 TAFA2 GPR85 PKIA USP46 PPP6C GABPB1 PIKFYVE PTPN14 NPAP1 CACHD1 APBA1 DHX15 FANCM PLEKHA1 PLAAT1 IVNS1ABP IKZF2 UNC119B ATIC TPGS2 SPA17 SYTL2 MBP BCAT1 ZNG1A TLE3 UBE2N IL13RA1 LIFR FEM1C ZCCHC12 ZFP30 ZMIZ1 LATS2 SAMTOR COMMD10 XKR4 OPCML CTDNEP1 TZMP1 EIF2B3 BPY2B CTTNBP2NL NRIP1 RFX3 FBXO9 MSANTD7 CNKSR3 C3orf52 PNMA1 ELP1 SV2C VWA1 ZNF148 NPEPPS GALNT10 MATN2 SLC30A7 PI15 GK5 STX12 SERINC5 DORIP1 CYP26B1 CFAP69 NCAM1 SGSM1 TMEM131L SPTLC2 TMEM106B ALDH1A3 RIBC1 DGKH HDGFL3 STAT5B PLA2G3 ZNF566 EWSR1 TRMT9B PTGS2 EGR2 METTL22 RTN4 CATSPER2 ZNF778 VEZF1 MTF1 KCNA7 CACNA2D1 TRIP11 ASPH IL18BP PANK1 SMARCB1 UBE2E3 CMYA5 ARID4A EHF ZYG11B RBM28 BOLL RTL5 TPM3 BIRC5 PCDHA11 PXDN COL16A1 WDR13 OTUD4 SREK1IP1 RANBP6 MAB21L1 SSBP2 PCDHA7 GPR61 RPL31 UQCRQ DZIP3 SYNPR DVL3 ATRX PIK3CB REV1 NT5DC1 PARP16 CPLX4 HEY1 TAX1BP1 ZNF207 PGAM5 DCAF5 ZMYM2 XK NLGN4X NEXMIF TANC2 CRH ACBD5 LCOR KYNU TTC22 DCAF1 GPR158 TNRC6A SLC23A2 SUPT16H CLVS2 RAD51B RCAN1 AP1G1 MARK3 SKIC2 NOL8 CCDC14 CFAP68 PDE1C ZNF462 CDKL5 JADE1 CAMK2D WWC3 RPS23 ATF6 APOOL SETD1B SOCS2 CYP27C1 PLEKHF2 ZNF621 SFT2D2 FLRT3 TOMM70 MAF PIK3C2B GABARAPL1 RC3H2 NELL1 PTBP2 CPEB2 FASTKD2 VGLL2 DZANK1 RABGAP1L BAAT ARHGAP5 SPP1 PUS7L CACNA1B WDR33 STAG2 BPY2 HACD2 SUV39H2 PCLO DR1 KLF10 MAN1A1 SRRM2 TCOF1 NTPCR FASLG DKK2 FHIP2A PCDHA6 GNRHR EBF3 NRXN1 SALL4 LRBA TAF5L ABHD15 MLXIP TRPC7 PABIR3 BLCAP YWHAB DNAJC22 SYT7 MIB1 XG ADAMTS5 EOLA2 PRICKLE1 CXCL5 ZIC2 LRIT2 OTUD1 UHMK1 DAPP1 ZNF436 MUC13 TPD52L2 DIP2C TADA2A OTOG SYN2 BTBD7 CFLAR HGSNAT ZBTB43 C1GALT1C1 SHANK3 AGFG1 TFF3 CLTC TMEM170A PAXBP1 PDK1 B4GALT6 PCDHA5 SNRPD1 SAP30L AFDN ATG3 RRP15 CCDC125 MLLT3 URGCP-MRPS24 DGKI SAMD8 FAM170A LRRC75A PCDH19 PRDM6 RRM2 DPPA5 HAPSTR1 GPR37 CTBP2 MBD6 UGT2A3 MRPL3 ELAVL4 XPO1 AASS GRIN2B RORA NAA50 VANGL2 FAM120C ZDHHC20 RPA1 NPPC NAA15 TFAM WASF2 FZD4 PIGS TBR1 BHLHE22 PGLYRP4 CIAO2B NLGN4Y OSBPL9 LMAN1 EIF4E3 CACUL1 DNAJC6 LARP4 KMT2D SETD2 LACC1 GPR12 NAALADL2 CELF2 KIF4A UPF2 FSD1L DZIP1L HIPK1 ZDHHC3 YWHAE GNB4 METTL3 YAP1 ZNF792 PHAF1 ASS1 PCDHA3 UBR3 STUM SLC17A6 SLITRK5 NUDT5 MTMR4 WDR26 CILP CASC3 SMAD2 ZNF280B UTS2B ZFP64 OAS1 UGCG MUC21 CXCR1 HARBI1 IGSF1 SOX11 CLCN5 TRAPPC11 CIP2A USP9X RCC2 SARAF PEG3 ZNF606 CEP350 NKD1 PLEKHA3 NUDT2 IKZF3 ZRANB3 CCNJ CCDC120 PMP2 DIS3L PSD3 AQP10 SUPT4H1 TYW3 CPSF6 CSRNP2 ATP6V0E1 MYT1L CELF1 GATC YTHDF2 CFAP410 ZBTB37 RAPH1 MED13 CANX ZSCAN29 KPNA4 RSPO2 RAD54B CP LDHA GRIN3A NHS ICE2 ADH5 FAM204A SETD7 FZD3 PER3 ZNF678 SIDT1 TRERF1 PARP8 NOTCH4 PHC3 RAB3GAP2 QRFP BNC2 ZBTB34 NCOA2 ZNF275 KAT7 LDLRAD4 WASHC4 SRGAP1 EGR3 SPDYE3 MACROD2 U2SURP ST8SIA3 TRIP12 SNIP1 ABI2 NEGR1 ZMYND8 RBBP6 WDR12 EPN1 WIPF2 PPARGC1B UGT8 ZNF362 PGAP1 CRIM1 SF3B1 PIAS3 ZSWIM6 PPP4R3A ARHGAP29 IL23R SLC9A7 BMP2 SMAD5 SOCS6 FLRT2 UBE2NL DDN POLR2M CALML3 MED12L TRUB1 DIXDC1 FCHSD2 RPS27L GIPC2 PJA2 RNF169 SLC6A15 RPL22 OSBP TVP23B CPSF2 ZFP36L2 TMEM255A LRCH1 PDZRN4 PPM1B STAM2 CHD5 ANKRD42 TGFBR3 DDX46 ATP2B2 PCDH9 G3BP1 RICTOR KL PPIP5K2 IRGQ PPP3R1 KBTBD7 DLGAP4 NARS2 RALB PCDHA13 MARCHF11 LRRK1 GFOD2 ATXN7L1 PRP4K GLRX5 LNPEP SLC28A2 SENP7 DOK6 NEUROD1 DTX3L LINGO2 GPM6A FGF13 RGMA CD2AP XPO7 IPPK FCHO2 NOD2 MYCL ETF1 ATXN1L SESN3 PBX3 MAP3K2 MIDEAS CNOT6L CNTN1 POP5 SOX6 ANKRD34C GAGE1 RBFOX2 ZNF300 PACSIN1 AGTPBP1 SELENOI MMGT1 SH3KBP1 NUP58 EIF4A2 HOOK1 FA2H PTCD2 NRG4 PCDHA12 FBXO3 PGR MAGI1 RNF2 CHD6 PROM2 ODF2L TNRC6B WDR48 RNF185 GRM5 ZNF618 MNAT1 ONECUT2 CREB1 USP47 ATP6V0A1 PDRG1 HYCC2 EOLA1 MYCN RBM27 GRIK2 MTCL1 SMC2 PIGN METTL8 IQSEC1 TAC1 SYT15 CCDC32 TCF4 ZNF292 MAPK1 TM4SF1 NIT1 MYCT1 STK31 VWA3B MBD2 TMEM178B NRN1 UFM1 EPHA4 PIGZ MSI2 TRIM44 SWAP70 C5orf24 RIF1 ZC3H14 CD274 TSLIG3B NDUFA10 PEX13 PTCH1 PRR9 TMEM138 EXT1 FAM110B SPATS2L VTA1 RRAS2 EEA1 CPEB3 PLS3 GALR1 RNF130 XIAP ME2 CPNE8 API5 ATG16L2 FUT9 ADGRD1 HBS1L NR4A3 MTARC1 PPP1R1A QSER1 NEK7 TSC22D2
Column: media-9.xlsx-GENE_all-Unnamed_131
Caption: the total 64 miRNAs identified, 50 had targets commonly predicted by all three software (**Supplementary Table 7**)

Genes (174): ASS1 NHLH2 PARL ABHD15 IVNS1ABP PCDHA9 GPR158 LMAN2L DPF1 KAT7 ZBTB43 FAM50B TYW3 NCAM1 RPL22 PIGS HIPK1 ATP6V1A PEX13 ANKRD34C PDE4DIP PCDHA11 PGAM5 CP C3orf52 SGSM1 NIT1 PCDHA2 JADE1 EBF3 API5 YPEL5 SUPT16H PGLYRP4 KIF21B NCOA2 DVL3 AFDN LRRC37B EHF RYR3 LRRK1 GLYR1 ELAVL2 ATP2C2 DKK3 RASSF5 VIP DCAF1 SMARCB1 IPPK PCDHA6 EWSR1 ELP1 SMC2 EXT1 YTHDF2 SOX11 FBXL5 COL16A1 MAGI3 MRPS35 PCDHAC2 MSANTD7 USPL1 SFMBT1 SMIM2 MYT1L CDKL5 RGMA FZD10 CHD7 PCDHA5 SELENOI PCDHA10 PCDHA3 TULP4 GNG2 NR4A3 RTL5 ARHGEF12 LARP1B TRIP11 ARNT2 OSBPL2 KHDRBS3 IQSEC1 OPCML SRSF4 HRH1 CEP350 ATP6V0A1 RASEF HGSNAT TPD52L2 SHE MLLT3 RPUSD2 DNAJC6 BTBD7 PCDHAC1 CDYL2 UBE2G1 PCDHA1 SETD7 FBXW11 RRAS2 CRH PCDHA7 VGLL2 CNTN1 APBA1 LZTS3 CACUL1 ADGRD1 LRIT2 LDLRAD4 CACNA1B MFHAS1 YWHAB CLASP2 DOK4 CXCR1 FASLG SALL4 AP1G1 UGCG KL MARK3 PRP4K LTBP1 RAB5IF WWC3 C1orf116 PCDHA13 CANX SRRM2 AP1AR SPP1 ZNF704 PIGN MRTFA OPRM1 FA2H SNTG2 PKIA DNMT3A HECA RORB HSPA14 NLK STAG2 AFAP1L1 XG ADAMTS5 PDE1C HBS1L U2SURP NARS2 NRXN1 CFAP206 PIAS3 WDR26 HSPB8 SOCS6 PCDHA12 TRAK2 DDX6 PCDHA4 CIRBP FAM110B FABP2 CXCL5 TDP2
Column: media-9.xlsx-GENE_all-Unnamed_132
Caption: the total 64 miRNAs identified, 50 had targets commonly predicted by all three software (**Supplementary Table 7**)

Genes (402): ZNF772 TMEM184A LCTL DDX17 SAMHD1 ZNF578 GPR173 SCP2 GOLGA6L2 GALM TBL2 KIAA0040 SMARCC1 VANGL1 BLACAT1 TP53BP1 AK4 PGAP1 AGBL1 HPS4 PROSER3 CYB5R4 CDKL2 AMIGO1 SLC7A10 NUP58 SLC60A1 ALPL LSMEM2 ADAMTS2 SV2B UPP1 ENDOV ENTPD7 TBC1D25 NPLOC4 ULK2 SLC25A35 ARMC6 TRIOBP ZFP90 TTC31 ATP10D FAM193B GJB7 RHCE C5AR2 TAGLN DEPP1 RAPSN VGLL3 IRF3 ANTXRL TRPV1 CNP LARP6 CHMP4A OGFR ATP11A VPS13D TUBB6 SCG2 TSTD2 ACTN4 CHRNA7 MNMIP1 NEXMIF ROM1 SLC6A6 WDR20 ABR KSR2 AMN1 LINS1 DCC CCDC197 SPRING1 LMAN2 ADAMTS17 GPATCH8 TTLL3 EDEM3 MED29 SYCE1 AGO1 NLE1 ETS2 PTPRT USP3 LARP4B ST3GAL4 GOLGA6L1 MTMR1 ELP2 SLCO5A1 TRDN MS4A15 ATXN7L3B MIEF1 EDA STOML1 TP53RK CTSF GLG1 SLCO1A2 TMEM38B ADAM11 RUMY2 RCVRN SMLR1 RAB43 PCMTD1 SLC24A1 CANT1 RNF152 TRIM23 TMEM39B SFRP5 HILPDA SIGMAR1 LYRM4 MYO16 CTDP1 CPT1A SLC22A5 BCLAF3 DLG2 TCF23 FLNA PHF19 ACTL7B TMEM94 FGF1 TPM2 SAMD14 PRKN LOC400499 ZG16B EIF4EBP2 ZG16 VPS28 DCTN5 CACNA2D3 ERFE BCL9L MEF2A FRMD5 ZIK1 TDP1 ANAPC1 PURB TRIP6 PLEKHM1 SYT7 DRD2 DIAPH1 P4HA3 SLC29A3 SFXN2 SLC12A7 RIN3 CTTNBP2 MID1 IGFBPL1 RSU1 MEX3A TTC27 GABRA3 DHX29 MROH5 UNC5D PLXNA4 YIPF2 MTR CYB561D1 KRABD5 HEPN1 TCF15 BNIP3 SH3TC2 TMPRSS4 NT5DC1 KBTBD12 SERINC5 PPP1R16B AMBRA1 GAS2L2 USP4 DPH2 FANCF HIF1AN S100A7A DNM1 KLHDC10 CCDC93 DCAF5 ITGA11 SGPP2 TUFT1 EXOSC3 UBN2 RHD PRSS37 AGFG2 GRIA2 SAMD4A TMEM223 PRMT8 RHOV MYRIP C1orf116 RHOU DCAF11 SCAMP4 ANKS1A ARL10 RPS6KA1 ZFP92 B4GALNT3 GRM2 CHRFAM7A NUDT21 IQSEC3 DIS3 TRRAP CCDC33 GALNT8 TUBB3 PARP12 RDH10 BRWD1 ATP6AP1 MYO18A CHID1 TRAF3 USH1G CCDC137 MPV17 FAM169A TBC1D24 ECH1 RSL24D1 GOLGA6L22 CAND1 PREX2 TIGAR RUNDC3B FAM186B GALNT10 SYNE2 INPP4A SLC35F1 CRCP AP2B1 CCDC159 SASH1 IQSEC2 SYTL5 SCAPER ALG11 CXCL12 COL24A1 SCAI MCHR1 PSME2 STRC SASH3 PKMYT1 SLC35E4 TTLL7 MRTFB ST13 IPO4 MBD3 PACRG EMILIN3 NFASC SLITRK4 TRPV4 PAAF1 RAD51B SNRPE CACNA2D4 NUDT17 RUMY3 C3orf22 ZBTB22 ARMH3 FGF5 KLHL29 TSPAN11 CLCN5 OR2I1 LIMS2 RIMS2 BMAL2 TBC1D10A VSIR BACC1 CPA6 GOLGA6L7 F2R PERM1 MEP1A CTDSP1 MAN2B2 EPS8L2 MYO9B ZNF774 TRNAU1AP ZNF689 TACR1 GRAMD1B RBM23 CDH5 PAQR7 KCNV2 ATP6V0D1 GHDC AP1G2 DHDDS LEPROT LUC7L3 RGS14 TOP3B ELAPOR1 TRIL NR2F6 JAGN1 TRIM25 LONP2 PLEKHG1 TNS3 ISY1-RAB43 TRIM67 GPRC5A TRAPPC9 CHIT1 CSRNP3 COG7 PLEKHG4 TRIM72 DDX56 MPRIP FUS ZNF256 DUSP10 MPI RUMY4 RUMY1 KCTD16 VWA5B1 MACC1 UBAP1L DCAF4 SMURF2 ZNF76 GOLGA6L6 ARL6IP4 SHC3 SNPH HAPLN4 ATG13 PTPN23 CCDC32 MXI1 AKT2 PDE1C SRXN1 NLRC3 ZNF491 ARTN KIAA1671 BTD RER1 ADAM23 TRMT1 SEZ6L2 SLC39A11 B4GALT7 SGTB FLT3LG SHROOM3 PIK3R5 TCAF2 NSD2 MED28 C20orf203 NUDT18 PCCA PURG STXBP4 GPR101 TFRC FBXO3 TUBB8 PIN1 PPARGC1B ATG16L2 SLC7A14 ARHGAP31 IKBKG
Column: media-9.xlsx-GENE_all-Ov_miRNA_EV_45
Caption: the total 64 miRNAs identified, 50 had targets commonly predicted by all three software (**Supplementary Table 7**)

Genes (484): ZNF587 ZNF780B ZNF236 KCNMA1 INTS4 N4BP2L1 ARHGAP32 ZNF211 ZNF671 KDM6A KLHL29 C2orf68 LMCD1 ZNF417 ZNF142 SEPTIN14 HIF3A ZNF416 FANCF TTC21A KCNT1 SPOPL ZNF324 FBLN5 NDUFA10 USP15 TOLLIP LGR6 PRKCI ATF7IP2 ZSCAN16 PLD3 PHC3 SCAP CASC3 GPD1 MON1B MAVS ACKR5 UBALD1 RMC1 CDK11B SLC7A9 INTS11 MEP1A DEFB132 RAD23A KLHDC10 ZNF226 USP35 GSK3B ZNF586 ZNF35 VPS4B MYO1E SORL1 PPP2CA KDM1B CACNA2D2 GRIN2B HNF1A APBB3 PLCB3 UBR5 TMED3 PRKRA JAKMIP3 TTC9C SHISA7 PAN3 DCAF8 POMZP3 SMLR1 TRPC3 USP3 FBXO39 UNC5D ARID4B LONP2 PPP1R16B DCP1B GSTP1 NXPH4 CCDC9B TAF11 ZNF420 MACC1 SIGMAR1 FKBP14 SLC7A6 GTF2IRD1 PDE7B PPP3CA PLEKHG3 GRID2 PDCD1LG2 NREP SH2B3 SYTL2 BAHD1 RASSF4 PSME2 RNF215 IL1RAP KRR1 CC2D2A ADAT2 AIP BTBD1 TDP1 NEU3 ARHGEF3 GPR158 EIF4E2 ZNF419 LRRC20 KNSTRN ENAH EXOSC3 SCN7A ZNF76 ZNF629 GOLPH3 LYPLA2 ZBTB37 MNMIP1 DUOX1 SOX11 IGF2BP1 NATD1 CD2AP AIPL1 RUMY2 MYO19 RPL35 ANOS1 TKT C16orf90 ZNF257 ZIK1 NKD1 GJC1 BRD8 ARID5A SDR42E1 PMEPA1 CLASP1 THAP4 MYO16 TAPT1 ODAD3 ARHGAP31 ILDR2 SNTN ACAD11 PPFIA1 SELENOT DDN NUDT17 NEK9 PARD3 SCRN2 RASSF5 ZNF530 RUMY1 PIGS ARHGAP35 ZFP90 AP3B2 KIF3C DUSP10 TRIM46 LBX1 DEDD2 ARRDC4 IKBKG PHF19 SLC17A5 KLF13 AKNA CLSTN2 ZNF404 UBE2A CALD1 SEH1L JCAD ASIC1 CLIC5 TMPRSS4 PLA2G2F PIGN DENND6A MAGIX POLR2J2 SLC12A6 GNG12 SAMD4A MPPED2 GALNT1 BSN DERL2 PTPRT TRPM6 TLR3 ADAM12 PCTP MCMBP SLC25A35 LRRC36 ILK RSF1 CSNK2A1 PAQR7 MBD1 ANGEL1 UBN2 YRDC ZNF555 RAP1B BZW1 EFL1 DNAJC5G KCNK13 CTDSP2 CDON GABRA1 SYCE1 RAB39B NPNT CUL9 UXT TH RPAP2 PKP4 ZBTB20 ZEB2 UPF2 RPF1 NTNG1 SEMA4F DCAF5 VMA22 SDHC NF1 TMEM147 PWWP2A TJAP1 NFIB ITGB1BP1 RHD PBRM1 IL17B GPATCH8 SOCS5 DENND11 SLC9A5 COL21A1 SEMA6C STXBP4 NPHP4 BTG4 SCG2 ARFGEF2 TMOD2 NEMP1 TCEANC SMAD4 PLAG1 HEMK2 MGAT4C FGF5 RAB38 ZNF461 SLC35A2 IL4R RPS6KA1 PHETA1 KRCC1 ANKUB1 ZNF134 RBM46 CNIH4 DDX56 CLYBL SLC29A3 AP5M1 VWA5B1 DLG5 PFKL GLI2 NCR3LG1 PREB TPRG1 NPIPB2 ERP44 CFLAR MOBP RCSD1 DOCK9 NEB BAD TMEM38B TTC7B IPO4 QRICH1 FAM222A DCTN5 CEP78 DDRGK1 EDRF1 AGFG1 RC3H2 P2RX4 SNAP23 TXLNA ZNF584 ZNF74 SIDT2 SCO1 DCD PFKM BTK PELP1 PATJ KMT2C SMAD2 SENP8 TRAF3 TUBB3 RBM23 UNC5A NMNAT1 OGFR ABCC5 MED4 ZNF551 NPIPB11 HOXA9 RBM27 IRF3 TCHH WHR1 FAXDC2 UBE2Q1 CLDN12 RUMY4 POLR1A ACVR1B CATSPER2 KAT6B FAM221B DCC PAX8 ZNF256 TRAF6 PAWR RBM24 SOX6 XKR5 PMP2 TMPRSS3 ADAMDEC1 AXL CACTIN IL6R LUM SYT7 UNC13B ROM1 FAM53A STC1 RGS3 BCLAF3 ZNF283 ADGRL1 TXNRD1 KRABD5 COL26A1 PGS1 MICU2 SLC52A2 EEF1A1 KCNIP4 PIK3R5 INSYN2A CSRNP2 PTCH1 ARHGAP6 SLC25A12 ZNF22 ARHGEF11 FCHO2 DPH1 VIL1 BHLHE40 COL4A1 AVIL CCNF PAFAH1B1 ZDHHC23 SNCAIP CSRNP3 ABCC3 ANKRD52 APOL6 SANBR SYNM PIP5K1B LRRC74A PSD3 TMEM39B IL5RA MED13L ZNF205 OTUD4 TRIP6 NRIP3 ZFYVE27 ESPL1 ZNF573 ZNF154 RSPH3 CDH12 NALF1 H2AJ SV2B GMCL1 LOC102724428 AASS ZNF780A ZG16B OR6A2 SAMD4B DNAJC5B ABTB1 MAPK13 CASK ZXDB ZNF30 ABTB3 SPANXN1 SOS2 DNAJC10 ABHD17B FMNL3 TBCK SMARCC1 ZNF571 SEC62 H2AC11 SGCD SASH3 JADE2 FBXO10 DHX40 PILRA CLEC12A MMP16 AHCYL1 MAPK14 SRSF10 THY1 OLFM3 SMURF2 CNKSR3 PSMD7 CHD3 EIF4A2 GJB2 NEO1 SLC38A11 KCNA2 RBM20 ZNF304 BRPF3 ZNF275 DIAPH1 NUDT4 ATP6V0D1 DUSP3 SLC35B2 CBX6 CHST3 KDM4C
Column: media-9.xlsx-GENE_all-Unnamed_134
Caption: the total 64 miRNAs identified, 50 had targets commonly predicted by all three software (**Supplementary Table 7**)

Genes (123): CBX6 ABHD17B WDFY3 SLC24A2 MED13L NTNG1 DIMT1 APOL6 FAXDC2 FBLN5 ZBTB20 ARF6 BZW1 MS4A3 TMPRSS3 SYNPO2 ZNF135 SEH1L RBM20 SPARC TAF4 ARHGAP35 ZNF74 PIAS3 NTRK2 GABRG1 PRKCI ZNF773 CASTOR2 TUBB6 RNF38 ZNF22 PPP3CA DOCK9 SELENOT ADRA2A ZNF586 KLHL29 TRAF6 NEXMIF BHLHE40 DYNLT3 CCDC85C SYCE1 DENND6A CACNA2D2 NAA40 POLR1C SULF1 SLC7A10 SOX9 MAVS KCNK2 ZMYND15 DLGAP1 SLC12A6 GEN1 KCNK13 CD2AP MEX3A NAA30 RUFY2 ITGB1BP1 SEC14L2 SPAST MED4 CTC1 SEMA6C NMNAT1 SLC17A5 MAP2 NEMP2 BTBD1 NUDT13 ZNF367 MON1B COL4A1 ILDR2 APBB3 PPFIA1 ENSA SPOPL SRSF10 CASK SNTB2 TRAF3 GID4 SNAP47 SEMA4F AAK1 DHX40 HOXA9 NUP58 MSANTD3 ZNF584 GRID2 ZFP90 GMCL1 PIP5K1B LRRC51 AGPAT4 CDC14A KRCC1 IL17B MAPK14 DNER MXI1 ZNF780B ASIC1 TNPO2 PRDM15 CUL2 PLSCR1 PILRA GON7 TLR3 SCG2 ZNF205 UBN2 HYDIN TBCEL MCMBP DERL2
Column: media-9.xlsx-GENE_all-Unnamed_135
Caption: the total 64 miRNAs identified, 50 had targets commonly predicted by all three software (**Supplementary Table 7**)

Genes (58): ACOT11 SLC24A1 TRAK1 ADH7 LILRA2 GPR137B NIT2 RABIF USP15 MED26 PPP2CA SLC45A4 NIPBL LRBA DELE1 KLK2 PIK3CA BMP2K VEZT RSRP1 CKMT1B MTAP SPNS1 RAP2B SLC30A7 USO1 FOXP1 CEP78 TFEC PRRC1 ATAD3A CCND2 TIFAB SAMD12 MSH2 TMEM106B TRIM25 PRICKLE2 TRIM24 LYPD6 LILRA1 SLC36A1 MCC TMBIM4 ARRDC3 TMEM179 SMARCAD1 CDIPT PHKB CEP162 PHF3 BCL2L10 AMER1 PKD2L1 AFG1L ITGAD CARNMT1 POLR3D
Column: media-9.xlsx-GENE_all-Ov_miRNA_EV_46
Caption: the total 64 miRNAs identified, 50 had targets commonly predicted by all three software (**Supplementary Table 7**)

Genes (1465): PDIK1L PPP2R2D CADM2 SSR1 NAB1 PDS5A FMR1 LNPK NAP1L1 DICER1 FAM53C FBXO25 BNIP2 KCNJ3 SGPP1 BCAS2 CTNND1 STX2 NUDT4 TLR8 NPSR1 ARL1 SLFN11 CCSER2 LNPEP MIB1 ITGB1 SKP2 PDC HOXD8 TRIM32 ATP8A1 FLRT2 FRAS1 TMEFF2 PPM1B ZNF597 ENAH RNF152 KIF5B VSNL1 AGO3 TBX3 DUSP19 ROCK2 PTPN20 SAMSN1 ZBTB10 ZDHHC20 ACVR2B CCNT2 GTF2H3 MAS1 SLC15A4 LRP6 TMEM14A KALRN FAR1 IKBIP SLFN13 CLSTN2 MEF2D PRTG DMRTB1 ZNF736 GALNT5 CNNM4 MEI4 AFF2 HCFC2 SNRPD1 FBXW12 SEC62 ZFY MAGED2 FAM9C FMN1 AGAP4 ZMYM2 RPS6KB1 EIF3H GPR88 CNTFR CEP76 RAB12 BHLHE22 SEMA3A MBTD1 MCMDC2 TANK PAQR3 HFM1 ATP7A KRIT1 AXDND1 DZIP3 GDA RSL24D1 OAZ1 UTP25 LTN1 PAIP1 EIF4E SHOC2 PDP1 KIAA0232 EEA1 HMGB3 LRRC8B TRAPPC13 PTCH1 DNAI4 PTPRB RAB10 KCNJ1 SPRING1 FAM204A SIKE1 LNX2 IRAK3 TTBK2 PCDHB1 RIC1 SNX27 ADCYAP1 MAGI1 VANGL1 NALF1 POLR1B GLG1 KCNJ2 HUNK HDAC9 FAT4 C4orf54 NFATC2IP ASCC3 KIF14 MRC1 DUSP8 LOC128125822 TENM1 SDR42E1 GABPA HBP1 FAM241A HIPK3 RBM33 CCDC66 TIPRL VAMP2 ACAP2 LRP12 CTNNB1 PAK3 CHIC1 REV3L CEP170 APOL6 WNT5A U2AF2 RBMY1E ZNF738 SHCBP1 LYSMD1 ARHGAP19 NFIA UCHL5 PCMTD2 FAM168A SLC7A11 PHF20L1 SATB2 SACK1F ENKUR EPC1 CCDC38 MAPKAP1 SPRY2 ATXN1L SERPINE2 SASH1 API5 ADGRG6 ZDHHC21 SPDYE16 MMS22L ARHGAP5 CPSF2 PRELID3B CLNK FRMD3 PROX1 NFIB CDH8 DTWD1 SRPK1 CHD6 NUP93 PRKACB BMPER JAKMIP2 BEND4 HOOK3 GRIK1 CHST11 ALG10B AUTS2 PAX6 PRICKLE2 FRK ZCWPW2 PCDH19 MARCHF6 TMEM38B CHUK SULF1 ZBTB8A CPEB2 B4GALT6 CALM2 XRN2 ABCD2 CELF2 CSGALNACT2 SIAH1 KPNA5 ZNF85 NPR3 PSMC6 KCNA2 CCNG2 CETN2 STK24 CLVS2 ZNF705D CYFIP2 SESN3 USP13 SLC1A2 LPIN1 USP33 VKORC1L1 CD46 VAPB EDRF1 LYST PEG10 CEP43 TMEM47 AKIRIN1 TMEM106B TAF12 EREG DYRK1A TRIP11 OSBPL8 SLF2 SMCR8 FAM120A LONRF1 ACSL4 ITGAV BEST1 SUDS3 AKAP11 NOL4 ELMOD2 SEMA4C BRWD1 IKZF2 ACTN1 ZNF207 PDE10A OTUD3 GDF6 SBNO1 SLC44A1 RPRD1B ELFN2 ANKRD66 AMFR AGFG1 CAMK2D PAG1 TNFAIP8 FAM107B POF1B LIMS3 PDE1A LUM LPP XRN1 CACNB4 C11orf87 G6PC1 PPP2R1B XPO4 PRKDC SOS2 SETX PCDHA4 TOR1AIP1 MGAT4A MID1 TRIM6-TRIM34 UBQLN2 GK5 ARHGEF12 AFF4 CCDC71L PPP1R12A TXLNB MIGA1 GALNTL6 SYNPR RAB18 MECOM CEP97 SNX24 ATP11C NCOA2 FGF13 BARD1 EXD1 DIPK2A SPATA17 HDIP1 RAB1A PARP8 PJA2 PI15 SGK3 RORA BICRAL TBC1D1 CHRM2 RNF217 RPS6KA5 SUSD6 MTF2 SAXO2 LRRC19 FBXO32 SEH1L ZFP36L1 DENND4A PSIP1 PTPDC1 MAPK1 IMPG1 FCHSD2 NDFIP1 NFAT5 TC2N NRAS FBXO48 DSE RIF1 JAG1 GIT2 PKP1 SMAD5 TLR3 CSRNP3 RALGAPB TMEM168 TRIB2 TLR7 PKN2 SYT4 CNST SNAP91 ARHGEF26 MAGEE1 EOGT ATF6 RABGEF1 ZNF770 SLC16A7 HACE1 BOLL RC3H1 DDR2 ZNF226 VCPIP1 CCDC126 BCAT1 CD3G ZNF705A RBMY1D ANKRD33B ABRAXAS1 PEAK1 LRP4 HELB HTR2C DORIP1 HMGXB4 ZNF431 MAP3K21 CRLF3 SLITRK5 ETV1 GPRASP2 FOSL2 LRRC58 JADE3 ACSS3 BEND7 HYCC2 UBE2K ARIH1 DLC1 CPD SMAD9 SCAI GNPDA2 PTPRJ MS4A2 CERS6 WNK3 YPEL5 MAP1B EAF1 GNA13 FEM1B FBXO11 TRPC5 UBE2D2 RAB27B LMAN1 OSBPL3 NFKBIZ EPB41L5 TBR1 SYT16 TMX4 CCN2 RAB11A NLGN1 NUDT15 SLC30A7 SCCPDH CRIM1 CLCN6 MAP3K7 CASK PLPPR4 ICA1L MAN1A2 ZNF711 RHAG CXCL14 DDX10 CALM1 SMIM21 FAM217B RICTOR ZNF429 FUBP1 PCNT ZNF451 RBAK DCAF12L1 GABRB3 PCDH9 ARRDC3 SYBU CLCN4 TRIM13 ARHGAP12 KLF12 ACTR3 KCNJ6 SLC25A3 RAB33B HMGA1 THSD7A CTNNA3 SLC23A2 GABRG1 TAOK1 COL4A1 ANK2 CDK13 DDX5 GPSM2 DRC4 PYM1 ZNF614 PLA2G12A TTC14 PDE5A KCNAB1 SRSF11 SLC25A24 ZNF571 STC1 ZC3H7A CAPRIN1 DNAAF4 TYR ONECUT2 TGIF1 SOX2 CERT1 NRG3 PRDM1 PLIN1 DNAJC18 MTAP TMEM67 LYPD6B SERTAD2 ITGB8 HSD17B2 HAUS6 PPP2CB SENP6 KCNQ3 SEC63 WDR72 NCKAP1 BEX3 PCGF5 UQCRFS1 FZD5 XPR1 SAR1A CDS1 RAB3IP TMEM165 UNC5D TGFBR1 LRRFIP1 UTRN MYNN MTREX NEXMIF RASSF8 PANK3 VEZT SMIM15 PCMTD1 ZNF880 TMEM229A PLCB1 RIMKLB TMEM45A NUDT10 GPD2 NAA30 FBXO30 MIS12 ELK4 RNMT PHIP RTL6 NOVA1 CD47 SLC38A2 PDZRN3 ARMH4 SAMHD1 RAD23B WASHC4 AQP9 WDFY3 ZNF746 DNAJC10 BOD1L2 VCAN CHST9 AMER2 RBMY1F PCDHB9 KIF2A MAPKAPK5 SLC38A9 CHST2 MRFAP1 NEMP1 POLR3D XPO1 PNPLA4 USP10 NTRK3 RSBN1 MON2 GOLGA6L4 POU2F1 RWDD1 FAXC CNNM2 PTPN4 ZNF664 GOLT1B ZNF234 PGGT1B OXTR GPR158 BICD1 GPR85 CMTR2 TMEM181 PURA GEM TRIM33 FUT9 TRIM34 CAPRIN2 REPS2 EIF5A2 PPIP5K2 DENND4C IFT70B LMO3 GOLGA8N TMEM182 GRM7 CPSF6 BTG1 ABHD3 NUFIP2 UBE2W PSEN1 HP1BP3 C1GALT1 PSG3 WEE1 ALDH1L2 NLK SEC11C AFF3 ACTR6 SRGAP1 FRRS1L ARFGEF1 PROX2 ZBTB37 GSKIP SMIM14 PRKAA1 ZNF546 GUCY1A2 SLC17A6 ODC1 KMT5B HEMK1 LDAF1 PHF21A SAMD3 TRIM24 HIPK1 FAM124A BTLA RNF150 MTDH GSPT1 KLF6 PHC3 DPY19L1 CLMN HEY2 QKI RELCH CACNA1C ARMC10 ZC3H12B SYT14 CD24 CDKN2AIP ERBB4 CKMT1B PWWP2A CCZ1B TTLL7 MAGEF1 MRTO4 ZMYND8 SECISBP2L HOOK1 RPE LIN7A ZBTB41 SLC30A4 WDR17 KCNG3 AAK1 NR5A2 HEMGN NCAM2 ADGB SALL1 ARB2A POLR2M ADAM28 ZNF185 HNRNPR CALCR PPP2R3A SGMS1 ATXN1 CPEB3 HMGN3 KCMF1 LMBRD2 LIN9 HNRNPA0 FAM8A1 TMEM59 BICC1 KCNA1 LANCL3 PTPRK CAV2 HDAC2 ZKSCAN1 LRRC8C AP5M1 PELI1 PRP4K MACROD2 DCUN1D4 HYCC1 ARHGAP11A TENT5A SNX18 ARFIP1 NR3C1 PUS7L HGF DYNC1I2 RBM7 ZIC4 CCDC28A RASEF LARP1B PPP1R9A MBOAT2 ALPK1 PPTC7 MAK RAP2A SCN8A XAGE3 PALS2 KRABD5 SLC6A5 RPF2 EVPLL CUL5 AGO2 DDHD1 KNTC1 AR GRIN2B CELF1 LRRC7 NHLRC2 RAB2A CNOT6 RAB21 TMX3 MORC3 TSLIG2 YWHAZ GRIA1 ZNF302 ZNF780A PIP5K1A TMEM196 UBFD1 ZNF773 SKAP2 MTPN TRPC4 NUP58 PCNX4 HERC4 ZNF705G ANKS1B SGCD C2orf69 CNOT7 VPS8 FUNDC2 PTBP3 ZNF430 IMMP1L AZIN1 DACH1 DDX3Y TAF4 BCLAF3 DKK2 ZNF383 TCERG1 TCEAL7 MEIS1 RAP1B SESTD1 MYEF2 GNAQ RAB30 RAPGEF4 TRHDE SUZ12 ANKRD28 EXOSC6 MSX1 FAM153A PLAG1 ZMYM4 HIBADH NPM1 ORC4 FLVCR2 PTPN12 CLDN8 MAP9 SLC36A4 KLHL24 NRK BMPR2 KIAA1549 LYPLAL1 ANKRD13C HHIP ZSCAN30 PRMT3 BBX THAP6 CDK5R1 ZBTB44 IL13RA1 CCDC6 ABHD13 INTS6 SYNJ2BP MAST4 ASZ1 CLDN22 PHTF2 FGF14 UBN2 IGSF3 ILDR2 C14orf39 ATG4A LIX1L SLC25A32 ZNF519 ME2 ACTN2 PPM1L ATF2 PDK1 PCDHA10 MTMR9 EN1 KYNU HIF1AN ZNF354C RASAL2 ARFGEF3 SOCS6 CBLN4 B3GALT5 PABIR2 RAPGEF6 ANK3 GNG11 TXNDC16 BUB3 TRIM23 COQ10B DDX46 RAG1 ABHD2 RCN2 BEND6 ACVR1C BAMBI SPDYE3 MEIS2 USF3 GPC6 CAMSAP2 ZNF148 TUT7 IGSF1 ATE1 KLF7 CNTN1 FUBP3 TECRL MARCHF7 SMAD2 SUGT1 FGD6 BLTP3A TSPAN12 CLDN16 TTF2 SDHC RAP2C USP15 HECTD2 TM4SF18 PCDH10 LCOR MTM1 ZNF292 UBLCP1 B3GLCT LAMC1 TNFAIP6 CERS3 MDM2 ZFX C12orf56 VWC2L C9 CHD1L JAM2 ENPP4 TSPAN13 HINT3 KLHL7 ANO1 DIP2B MCFD2 TMF1 USP24 POGK SEMA3D PPP2CA DOCK10 PTBP2 RAB8B REL ADCY9 PLEKHA1 KATNAL1 ADAT2 EIF4E2 LAMP2 ZNF587B KMT2C MGAT4C RECK QSER1 PCCB GPRASP1 OR51E1 MMP12 LANCL1 CLMP HFE NAALADL2 TMED4 ITGA9 KSR2 H2BC15 BRD1 MBD2 PHF20 USP12 GRSF1 TEAD1 FBXO3 DSC2 CMC2 STRN3 NSD3 CHSY3 C6orf118 SLAIN2 CYP27C1 VGLL3 GULP1 HRK PPP4R4 RANBP2 SANBR BANK1 TASOR2 PANK1 ZMIZ1 C12orf75 SOX4 ZNF777 TENT4B MED13L DCX ARPC5 PRDM5 SAMD12 MPLKIP CPNE8 CRB1 TMEM33 BACE1 PIK3CB ATP13A4 ATP5PB NEGR1 GOLGA8F TRIM44 AGO1 GJA1 NT5C1B PIMREG CUL4B CHM LATS1 LAMTOR3 LRCH2 CHML MAN1A1 RCOR1 SKIL FER N4BP2 FAM161A PUS7 MOSMO EXOC5 NUCKS1 SHC4 TTC39C DMXL2 USH2A PSG11 TPD52 DCAF8L1 PCDHB6 SERINC3 HNRNPDL ANKRD50 VPS29 SLC9A6 CCND2 PIAS1 LRATD1 DNM3 MBD1 BTAF1 RRP15 B3GNT2 RC3H2 PAN3 MED13 DCBLD2 PAX5 LHX9 PPP1R15B KCNK10 SPATA18 NUDT21 VWC2 NKX2-1 SMURF2 SP8 SLC71A1 HECW2 DUSP6 NRN1 CD2AP ECT2 BCL11B BPTF KCNMA1 ARMC8 COBLL1 RAB3C ELAVL4 NF1 GNAI3 TUB PIWIL1 SLC5A3 PSMD12 HMGA2 BCL11A BCL2L10 TSC22D2 COL5A1 BNIP3L MAGOHB VGLL4 IBTK SKIDA1 OSBPL6 ENPP5 CAST STOX2 FLT1 RAB44 GMFB MRPL46 GPR37 DYRK2 TRIM22 QTMAN LRRK2 INO80C SPNS1 SVIP PIAS2 KCNT2 TDG CDC27 CAMK2N1 SLC39A8 MRPL42 PRSS23 ANGPTL2 POGLUT1 BCL7B TNKS LMO4 CAMTA1 DOCK3 ZNF225 RBMS1 ASTN2 GASK1B FEM1C ELAVL2 SHISA3 HS2ST1 PRMT9 AFDN VMA21 FOXG1 ASF1A ARL5B GNB4 STRN TNFRSF14 ANKRD44 GATA6 ITSN2 SLCO3A1 APPL1 KCNE3 MTCP1 CCDC138 ZNF326 ACBD5 HNRNPM RPGRIP1L ASB7 DOCK11 U2SURP LARP4 MAP3K1 CREBBP LUZP2 ROBO1 ZNF124 PGAP1 HAT1 UBE4A ERMN SGTB MINPP1 ZNF385D SIK2 SPAG9 TGFB2 ARID1B ZNF423 SIDT1 MAP3K2 GTF2I EPHA5 DBF4 CDC37L1 ESR1 PPP3R1 RUNX2 ZNF850 DOK6 SPEF2 FGFR2 ZFP42 HS6ST3 GALR1 JADE1 DNAJC16 ZNF280C TM9SF3 C21orf91 RCBTB2 PRLR ARFGEF2 TMEM161B STEAP4 STXBP5 FZD3 MIER3 CSMD3 SDR16C5 CDKL5 CDK8 ZBTB25 AKAP10 H2AZ1 RRAD SLC38A4 ORC2 TP53BP1 SYT13 TTC21B SYNPO2 NBEA SCN9A TRDMT1 CLCN3 SRSF10 CDK12 AICDA FAM117B APOOL DPP8 TMEM209 PLCXD3 ZC3H12C BDNF UBXN7 VAMP4 UBASH3B TMEM170B NEUROD4 INHBA ESRRA MYO1B RNF212 SLC8A1 SOX6 FAM81A PLXDC2 GABRG3 KCNJ15 TLCD4 MAD2L1 SPRED1 KLHL2 PTN HNRNPA3 RGS17 H3C6 STRBP TRPS1 MRTFB ADGRL3 FIGN INTU HNRNPLL FAF1 STK3 LRBA ARID2 ZIC5 STXBP5L CLDN12 RBM25 ZNF26 SH3BGRL2 SLC26A7 TMOD2 RFX3 EFR3A GOLGA6L10 IL6ST CHRM3 TOR1AIP2 SOCS2 SHOX2 C3orf80 LDLRAD4 RAP2B TRMT9B GPRC5B XIAP EMG1 PHLDB2 GPATCH2L CFAP77 SNCA RDX H2AZ2 AIG1 PAPPA PGM2L1 SNRNP48 EBF2 INO80D CEP135 TMEM255A GSAP ATP2B1 PDE4D SH3BP4 RGS5 MGA SREK1IP1 ST6GALNAC3 CDH11 SLAIN1 APBB1IP SLC41A1 VEGFA DENND5A RBM18 HSPA13 ASXL3 UBL3 ZC2HC1A NAMPT EGFR CXXC4 MAGEC1 GLS USP9X TSHZ3 SLC6A6 NSUN3 SPATA13 AMMECR1 PABIR1 GPR137C RAF1 PTGES3 C10orf88 FBXO45 SULT1B1 SNTB2 SEL1L2 ACOT11 TRIP12 RBMY1B SORL1 LYRM7 ADNP CNOT6L AHR ZNF652 MAP2 VNN1 GCLM PDPK1 PHKB SLC30A5 DOK5 MEGF9 RBM23 AQP4 RO60 MSL3 CUX1 FSTL1 ARL14EP ATXN7 RPRD1A NEDD4 WIPF1 BCLAF1 NDUFS1 HMGCS1 UGT3A1 KLF5 TACC1 SIM1 PTPN11 RTN1 CLASP1 TPST2 CRPPA POU3F2 LGI2 IPMK TRPC6 TRIM41 UBQLN1 AGO4 SYT10 ZBTB11 SORT1 GTF3C4 STX7 CTAGE1 BNIP5 CHD9 LARP7 PDS5B RBMY1A1 ZNF654 PLEKHH2 FAM110C ATRX HTR7 CD96 GXYLT1 STYX MRS2 MMP16 PFN2 TBCK CREB1 CDK17 LSM5 NEDD4L ACER3 CNKSR3 ZNF367 LIN28A PSMD14 AKAP5 KCTD16 DCUN1D3 DBT PAX4 RBBP6 SMARCE1 CLCN5 IGIP TOGARAM1 XKR4 VTA1 IVNS1ABP ARID5B VPS4B YIPF4 CENPK PTPRF ZNF217 DDX3X YIPF6 COLGALT2 SELENOT EPM2AIP1 GPBP1 RPS27L TRIM5 AGGF1 SARAF CSNK1G3 UBE3C FOXN3 ATF7IP G3BP1 ADAM19 PDE1C MAPK8 SMPX BTBD9 RIMBP2 RNF138 WDR26 TTC39B
Column: media-9.xlsx-GENE_all-Unnamed_137
Caption: the total 64 miRNAs identified, 50 had targets commonly predicted by all three software (**Supplementary Table 7**)

Paper: PMC10245807 (part 14 of 20)
